Paper: PMC6104565
Gene lists read by software from the paper's tables and supplementary files (Rummagene). Names were converted to human gene symbols, whatever the organism studied; row order is not kept.

Column: fphar-09-00905.nxml--Gene
Caption: SQLETYMSSPHK1BIRC5AURKA, CDK1CDK1
Genes (6): PNP, HPRT1, PDE8B, SQLE, PDE2A, ALDH2

Column: fphar-09-00905.nxml--Target
Caption: SQLETYMSSPHK1BIRC5AURKA, CDK1CDK1
Genes (5): CDK1, TYMS, SPHK1, SQLE, BIRC5
